Paper: PMC11882776 (part 4 of 14)
Source: Rummagene, which extracts columns of genes from supplementary tables. Genes are given as human symbols even where the study used another organism, and not in the table's order.

Column: 41598_2025_89760_MOESM4_ESM.xlsx-Epi11-gene
Genes (2490): GTPBP10 AP2A1 ALOX5AP CERK TBC1D9 GBP1 SELENON TALDO1 ISCU CIRBP RICTOR VAT1 CLCN3 NONO STIMATE SP140 SEPTIN6 ZNF580 MAFB OAZ2 TNFRSF1B EIF4E3 STAT4 PNPLA2 PHC2 C6orf132 LCP1 SPPL2A PDIA3 CEP85L HSP90B1 HNRNPA3 ATP6V0E1 CD74 ZDHHC20 LIMD1 INPP4A IAH1 GPAT4 DNASE1L1 NAA60 JUND SEC31A BCCIP SLA LPCAT1 ZNF318 PRKACA CHCHD2 ZAP70 VAMP1 SF1 TUBGCP6 BST2 TBC1D2B MFSD12 HBS1L MIB1 KHNYN ARHGAP15 SNRNP40 NDUFV1 MAPKAPK3 TAPBPL HSPD1 GIMAP7 BMI1 CDK5RAP3 TASOR C16orf54 BIRC6 NCOA1 NAPA SYNE3 MTERF4 ANKRD40 POLK RBX1 BLOC1S1 DDX50 EDEM3 UBA7 KEAP1 FLI1 PIK3CD TRAF3IP3 LAIR1 SOS1 RILPL2 RASGEF1B SOS2 UBE2A MAX MTMR4 RBMX LRRC47 HSPA8 BAZ2A RIN3 IFI6 ZNF384 TM9SF3 PLAA DCAF16 ID1 STX11 FUOM MTHFR SLC12A9 CARS2 LPIN2 TNFRSF14 CCL5 FERMT3 SF3B3 ZMPSTE24 RUNX1 LAMP1 GALNT1 ZBTB38 PPP4C DPP9 CD40 ATP2A3 RORA IL18BP SRM ALOX5 MTA2 WBP1L SNX6 PREX1 HEATR5B BZW2 SHOC2 IRAK1 GNL3L AMFR CNOT8 DHX36 YWHAH PYCARD RBM15B WDR37 RABGAP1 ST3GAL2 ODC1 VDAC3 B4GALT3 SMC6 NPC2 ANXA7 ANXA5 PHF1 CD83 TMEM175 EIF3M CAPN7 CD53 PPP2R1B SLC75A1 IMMT TEX261 CYP20A1 CDK12 USP15 ACOT9 NECAP1 FAR1 FOXP1 GTF2A1 HDAC7 MARK2 DCAF5 GHITM SYK STAT5B XRN1 DDX21 SF3A3 SNX13 CDC42SE2 ACSL1 SETD5 TNFAIP3 PBXIP1 SGPP1 FAM168A ARF5 DNAJC4 PITHD1 NCAPD2 SMIM19 MAPK6 SLC1A4 POLDIP2 XRN2 SEC23B ARNT CYTH4 OTUD5 CHURC1 TACSTD2 OSBPL3 ARHGAP4 CD164 OTULIN BMPR2 ARHGAP25 PTPRC GSDMD TNIK STAT5A SRP68 PI4K2B DNAJA1 ARHGEF1 IRF2BP2 SREBF2 ST6GAL1 IL21R ITPKB UQCC1 H2AZ1 SRC N4BP2L2 VAC14 DUSP16 ATP6V0D1 TAPT1 PHF3 ADGRE5 PPP1CA GABPB1 MYL6 NDUFAF8 HUWE1 CHORDC1 EXOSC7 FXR1 HNRNPL MBTD1 RNF11 VDAC2 SFT2D2 RIPK1 LPXN EPG5 SERPINB6 NMI NUP88 ELOVL5 DNAJC15 LPCAT3 LTB4R PICALM LHPP IFI30 WIPF1 TRAF3 AGTPBP1 SNU13 REEP3 DCTD CCSER2 ADSS2 ANKRD12 SEPTIN9 PRMT2 KLHDC3 SNRPB2 SSR2 HNRNPD IBTK KLHL5 ENTPD1 RAB31 TMOD3 TSG101 MGAT4A SCP2 DESI1 NRARP PDZD8 PHC1 PSMD13 AMPD2 SETX PCID2 PLEK RAP1GDS1 ABHD3 MLKL ITGB1 FUT8 DMXL1 UFM1 CHMP4A GLIPR1 DHX15 GIMAP2 INPP5K PLXND1 LY6E TFE3 DEK PACS1 IRF2 YWHAB DDX60 WDR26 NBN ATP5PD ST3GAL5 GORASP2 STAM TRIM41 BACC1 GSK3A KCMF1 NRP1 CSKMT RIGI MICAL1 PRPF40A SAMSN1 SNX14 PHYKPL FBH1 PRDX5 TMBIM1 SH3BP5 GNA13 TMEM106B FYB1 PRDM1 WAPL MYL12A GUSB PPP3CC FURIN MED12 ABI3 TMBIM6 ATM OGFRL1 NFKBIE GIGYF2 EVL KYNU STT3B RGS19 ACSL4 MBTPS1 NAE1 FASTKD2 STUB1 NARS1 KLHL6 ALDH2 LITAF CCT4 TLN1 CASP8 SMARCA2 RAB11A SPI1 HNRNPF APOBR VTI1B KLF2 GNB2 PRKDC SSR1 LARP7 TMEM248 TBC1D10C SHISA5 ACP2 S100PBP TENT2 SH2B3 NDOR1 ITGA4 PRPF38B ATP6V0C CDV3 PTBP3 ACSF3 KDM3B MSN HINT1 APPL1 UBE2B RASAL3 ZZEF1 PTPRA PDCD4 GRK6 CYB561A3 TNRC6B YTHDF2 TRAF1 CD58 FBXO34 THOC2 SAMD9L SKAP1 CD2 CASK EPAS1 GPR183 CFL1 DDOST EIF2B5 ATAD1 KDM5A ESYT2 ERBIN ACBD3 FLNB CEBPD C1QC ACADVL ACTR3 TMEM127 ARIH2 ARHGAP30 SLC16A3 CNOT2 DDX3X TMEM39A SLC71A2 MYO1F TRAM1 RASSF2 CYB5R3 EPPK1 VBP1 SEMA4D RIN2 MTMR10 FHOD1 GPR132 SEL1L PIM1 ANKRD28 CYRIB KLF6 NINJ1 SMCR8 ZCCHC7 HS3ST3B1 TIMM17A UBR2 ZBTB20 TYMP EFCAB14 SBNO1 ORMDL1 C1QA UBL3 SURF1 PFN1 BFAR TMEM167A MARCHF6 THEMIS2 HERC4 PDP1 PHF19 SPATS2L INTS6 DNAJB9 TAF10 EXOC1 CNN2 EDEM2 PPM1B MYH9 UBE3C SRP54 CDKN2B DECR1 PSMC3 PIKFYVE IL13RA1 TGFBR2 HYCC1 GRSF1 SURF4 SAMD9 FBXW2 IER3 WBP2 PJA2 SACM1L SLC1A5 GBA1 PANK3 MBOAT7 PLD3 KIF13B MICU1 STRN4 DLGAP4 UCK2 ARHGEF2 IFI16 SENP7 TTC3 RASSF1 ADM TMEM219 LTAP1 STOML2 LDHB MDH2 AKAP10 TFCP2 HMGCR GNPAT UTRN ZNF101 DOCK2 HP1BP3 FADS2 CTSS GLIPR2 CTNNB1 TLE5 GADD45G GPATCH8 FLOT2 PI4KA CSRP1 MAGT1 COQ10B GRINA SDF2L1 P4HA2 SLC25A39 TANGO2 PRDX1 RBM26 ARPP19 DMTF1 ARHGDIB TC2N EMC7 STAU2 TGFB1 COPE CCDC88C PSMC5 NUCB2 SF3B2 CCNG2 CHD2 ST3GAL1 CDK4 C1orf174 ARF3 SEC22C DDX54 LNPEP ZBTB44 DDB1 APH1A CCT2 MCUR1 PIK3CG ZBTB1 ADPGK IER2 SEC61B LEPROTL1 EIF4G1 RPA2 LYZ BCL11B PNPLA6 MAN2B1 CPEB2 APEX1 LIX1L GPBP1 LINS1 BLTP2 RAPGEF6 PCED1A TMEM33 TMEM94 ZEB2 LASP1 PNRC1 LPAR6 CPOX RHBDF2 ESD NT5C QSER1 ITM2B NUP107 TBK1 ERCC5 SEMA4A KLHL22 PTGER4 RSAD1 LGMN DHRS7 JOSD1 PEX2 SKIC3 IL7R DDX23 HPCAL1 ICAM3 JAK2 COX6B1 MTPAP PPP1R14B IL16 NCLN NOP58 IFI44 VPS26A USP10 IRF3 RHOH ZDHHC18 MIER1 ARL8B LGALS9 GBP4 RALGAPB USP47 EIF2AK2 FOXQ1 ABCA5 NAP1L4 MTG1 CBLB EIF3L PSMA3 SH3BP1 ARHGAP27 SERINC3 MBD6 CIITA SESN3 RELB MMP14 ITPRIP PHTF2 THADA METTL9 AAK1 IQCB1 UBE2J2 ANKRD44 FAM204A TCIRG1 SLFN11 CMTM6 ACAP3 PTTG1IP RNF19B SPARC LFNG LY75 OTUD4 GRB2 UROD PKD2 ARPC3 PDHB RUBCN ATP13A3 PARP14 LIMK1 CUL3 ALG12 TOMM7 CLPTM1L FCMR BRI3 PAPSS1 CAP1 SYNRG IFITM2 GAS6 MAP1S CD44 ARHGEF12 BIN2 PRKCH FRYL SRSF9 SNAPIN ARHGEF3 TATDN2 REL TRAPPC11 EXOC4 AGFG1 RFTN1 MT-ND6 TRMT2B MSL1 RIPOR1 KLF12 ST6GALNAC6 EXOSC8 STRADA ZNF644 GFM1 ATP5MF TMEM179B DDX5 WASHC4 LUC7L UPF2 RAD21 INPP5D DENND3 HPS3 GOSR1 CLEC2B CAND1 EEA1 CAPZB SMAD7 MYC LMBR1 ATP2A2 CUL1 FYRD1 NHLRC2 GLS CASP3 CCND3 ACSL3 FOXJ3 CD37 SQOR CALM2 ACSL5 HMOX2 NAB1 APLP2 LDLRAD4 FMNL3 ACBD5 RAP2A CCDC69 NFKB1 BCAP31 KDM2B IL10RA ALCAM CPSF2 ITPR1 DENND4B DOCK10 MIOS GOSR2 RBM3 MED16 ARID5B TENT5C ZNF148 MGAT5 SELENOH DDIT4 KPNA3 TMUB2 RPN2 DEF6 TBC1D14 AKR1A1 KDM4C CEP135 TFG WDR13 MT1X RNF145 USP5 NDUFB10 PIAS3 IFNAR2 ARPC2 NUP153 PDPR AFTPH VEGFA IL10RB TRIM28 VPS39 KLHL36 MYO1E ARSA INPPL1 TBCB PON2 CDIPT ERICH1 ARID4B HDAC10 RSBN1L CELF2 ATXN3 ATP1B3 PIP4K2A C6orf89 TRAFD1 JAK3 MTA1 STX16 TSPAN14 TRIP12 MAP3K1 GBP5 DYNC1LI1 TACC1 TAB2 C6orf62 RBPJ TAOK3 DNMT1 DSTN FNBP1 CSDE1 DAPP1 ETV6 CDC50A CHKB TNFAIP8 HIPK1 ZDHHC17 TMEM109 PSMA1 ASAP1 SFT2D1 PLSCR1 CD3D RCOR3 ZNF337 UBAC2 VPS36 PPM1A H2AC11 USP9X MFSD6 PLCG2 CEP170 H1-0 TBC1D4 LGALS3BP HERC1 RTCA ANKRD17 TNFRSF1A KCNAB2 CCND2 ZC3H12D ATP6V0A2 N4BP1 PLCL2 PDCL3 ZMIZ2 NDUFA9 UBXN6 MAN1A1 ERGIC3 GPRC5A QSOX1 SPOCK2 RAB12 STK17A TAGAP RAB8A RNPS1 ZC3HAV1 EIF2A PCM1 DOCK8 SRI RAB5B TMEM106A ICAM1 POLR3GL IPO9 ECHS1 CCPG1 NCF4 KLF13 CCT6A PTEN PIK3AP1 LRIG1 ATP6V1E1 RAB5A RALY GPBP1L1 NRP2 AASDHPPT SNX4 PARVG SMAD4 DHX16 CSF2RB MACF1 SNX3 NANS CCNDBP1 PPM1M SMCHD1 FAM3C EIF4G3 IFI27L2 SP100 ANAPC7 ITM2C EDEM1 ATP5F1D PLXNB2 RNF213 UNK EMC3 PIGS DDX17 EIF2S3 TUFM SLC7A6 FUS VPS26C ARID2 ECHDC1 AMBRA1 HDAC4 SH2B1 CPD IL32 RABGAP1L JAK1 CHD9 SELPLG TMC8 POGLUT1 HCLS1 IL2RB RAB5C PCGF3 ITM2A CWF19L1 TRAPPC3 SERPING1 STRN3 LARP1 KMT2A XPO4 RAB27A GATAD2B HDHD2 FIP1L1 RBL2 PCMTD2 MSI2 UNC13D ADAM8 NRDC ARB2A RNASET2 SUPT4H1 PSAP SATB1 COPG1 PSMB10 TOM1L2 MTIF3 ATRN CNOT6 TTC39C TMEM245 TRAPPC1 MLLT1 CLDN4 SEPTIN1 FYN GIT2 MOB3A SLC4A7 TSC22D4 RFX5 MAN1B1 SLC25A12 FAM91A1 SMC4 ZBTB18 MFF DOCK11 CISD2 RCN1 MBNL1 OCIAD1 HSPA13 FOXN2 CYBA AHCYL1 DENND1B CEBPB RHOQ BLOC1S2 KBTBD2 EIF4EBP2 TRAP1 SEC23A NHP2 SPCS3 MARK3 ANXA6 TYROBP UBA52 NDUFB2 CMTM3 PERP TPRA1 MFSD1 TBC1D23 NAGA RFXANK MCUB UBE2V1 ZBTB4 BTG3 SP2 SPINT2 CDK13 SGMS1 BIRC3 KLHDC4 CNBP TOP2B TAP2 CD99 SEC24C TMEM168 SIGIRR CPPED1 CTSL AGPAT1 PITPNA ATP8B2 GRAMD1A GNG2 SLC25A46 CYFIP2 DAP3 RARA BUD31 PPP1R12A PRPF39 NR4A3 AAGAB MX1 TWF2 SRSF5 RBL1 WSB2 COPB1 FAM3A CTSZ ADGRG1 SOX4 APBB3 CDC5L TUBA4A MPHOSPH9 NUP155 CD7 IFI44L GRK2 KMT2B MYO1G COPS4 GTF3A BTN3A1 PKN1 RAB35 MAP4K5 RNF41 CPNE1 CNTRL NFATC2IP STT3A PSTPIP1 TUT4 EVI2B ANKRD10 SMAP2 SUSD6 DGCR2 GLB1 SPCS1 CTSD ELF3 DHX9 ATF7IP SELL URI1 MAEA PPP2R5C DYRK2 ABCG1 ATP2B1 ALG13 LRCH1 GDI2 TIMM10 H1-4 NFKBID MYCBP2 RCOR1 GOLT1B FBXO9 SP3 IER5L ACP5 CNP TFRC ZNF276 CCDC47 RECQL MED6 SLC39A7 ARF6 PPM1G TESK1 SORL1 ACTN1 ZFR ASF1B MALT1 APMAP UGCG PHF5A KAT6B SLC25A38 RAPGEF1 EHD4 TTYH3 EIF1AY NDUFB5 RGS2 RNPEPL1 RFX3 HAT1 TNFSF13 COMMD6 TXNDC15 TOR1AIP1 DDIT3 RASGRP2 TCF4 LRRC41 FAM78A REXO4 SLC29A1 ZFYVE27 EIF4A1 USP34 DHRS3 CLIC4 JTB CFLAR PREP HCST OSBPL9 FOXK1 HNRNPH2 UBA2 DHX30 MLLT6 HES4 DGKZ MRTFA RCAN3 TXNIP ADIPOR1 RUNX2 MOB1A NEK6 DTX3L CAB39 STMP1 KDM6B RBCK1 GNAI2 PNKD EIF4G2 TRANK1 WAS TAF1D RAD50 LRBA N4BP2L1 DDB2 COXFA4 PTPN1 NDST1 DDX24 RAB18 TIAL1 PBDC1 SQSTM1 EIF3B RAB3GAP2 MAPKAP1 FOSL2 IDH2 FKBP5 NDUFA5 CNOT6L HACD3 TMEM43 WDR43 AGPAT2 AP3D1 GALNT2 DENND4A IFNAR1 NSMAF PDE4B GNL1 TFDP1 JUN SCPEP1 ERGIC2 TRAPPC10 TP53INP1 PNP FBXO7 RCSD1 TAF15 CALM3 GPR137B TMEM59 CEP83 DELE1 TANK PPP3CB PRKD3 WAC SLC39A6 BCOR DNAJB1 SHFL ACTR2 COPA NFATC3 CEBPZ AP2M1 ATP6AP1 TCF20 DRAM2 BTN3A3 ATRAID CXCR4 GM2A SLC5A3 STAM2 NBEAL2 ATP2C1 ERAP1 OGFOD3 IQGAP1 HES1 NR3C1 CD63 SUCLG1 TMEM258 HSPA2 DFFA UBE2L6 ADIPOR2 S100A2 CRIP1 DENND6A ATP6V1F FAM13B RO60 CD55 TRIM22 PNRC2 DENND4C NAGK NFE2L2 VPS26B CAT ITPA PRRC1 BMS1 ZFP91 HNRNPK FBXO11 ANAPC16 PITPNC1 ECSIT LIPA ANKRD13A TRA2A PSMD1 NAA15 CXCL16 UBE2Z KIAA0319L NIBAN1 CLSTN1 IER5 COX6C LRP10 ID3 USO1 RASSF3 SLC11A2 ABHD14B RNF4 TRIM26 IARS2 ORMDL3 TMSB4X CD48 CAMTA2 PEPD DNAJC13 IRF8 NUDT3 RAP2C CYBC1 FOXO1 ITGB2 TCERG1 RNF185 ALG5 ANXA11 SLC2A3 CTSH NFAT5 PTDSS1 RHOG ACTR10 MAVS OGA ARID4A IRF9 NOTCH1 YTHDF3 SNRK COPS8 DAZAP2 VOPP1 RHOV TXNDC11 ST8SIA4 TPP1 MAGED2 JMJD1C JADE2 RAB3GAP1 ARPC1B PSMB8 ZC3H7A TRIM4 FKBP11 PRCP PPP1R18 MGAT1 ZNF76 HADHB UEVLD TMEM65 PABIR2 BIN1 ITK VAV1 ITCH EIF3H PIM2 TET2 ZNF664 TBL1XR1 PECAM1 NBR1 SLC12A6 TMED10 LTA4H ZNF703 CYB5R1 HERPUD1 PPP1R13L ZNF652 MAPK1IP1L IL4R SEPTIN11 TOP1 RAB2A MAP3K2 EPC2 DDX60L RC3H2 SECISBP2 ZNF217 RGS1 STX5 OTUD1 LAPTM5 OPA1 PDE4D PPP1R16B LIMA1 TMEM87A TRA2B RACK1 KPNB1 CCNI KRT13 TMEM214 RNF44 RNF130 SRA1 HERPUD2 SLAIN2 PTS OFD1 CUL4B PAN3 GART ELMO1 NLRP1 SLFN5 THUMPD3 PDCD6IP SERINC1 ARMC8 CSAD SAMHD1 FMNL1 DYRK1A TSPO SASH3 NDRG1 GMIP TMEM9B PRKD2 SEC13 XAF1 HGSNAT ABHD12 SLC35A3 SDF4 DENND2D YPEL5 SEMA4C SSNA1 CDC16 WDR33 FEM1B FGL2 CORO7 ELF2 OSGEP CHST12 IKZF3 PPP1R9B CD14 GLYR1 CREB1 CUL5 CCDC88B FGD3 TNPO3 AKNA SMAD2 CRABP2 ELOVL1 USP22 BUD23 ENG CUTA CDR2 WDR6 UBE2G1 SEH1L GTF2E2 GSTK1 EIF2AK1 EFR3A ZNF410 ZNF672 PTPN6 KRT16 STING1 DNAJC8 SDHA MAP3K11 CANX GLRX WWP1 HSD17B11 UBXN2B PGD BNIP2 KAT2B ISG20 PLEKHG2 PRMT2IP TRIB2 APOBEC3C TM2D3 RNPEP SERPINB1 MCM6 GBP2 BLTP1 HAPLN3 SPATA13 GYPC MTPN NAAA ERLEC1 RNF31 UBE4A ROCK1 METTL26 TRPS1 FAM111A TOX4 PKM ARID1B CNOT9 FUBP3 PIN1 RCL1 HDLBP LGALS8 MAP3K3 RBM38 IKZF1 LIME1 SNX2 ZNRF2 OGT SCARB2 FAABTP PTGR3 OSTF1 CTDNEP1 FBXL5 IVNS1ABP TCF12 HAVCR2 PEX13 UBE2J1 GPATCH4 PGAP3 SH3BGRL3 CYB561D2 ZFYVE21 IDS FAM53B ORAI1 ATG13 TM7SF3 LBR TGFBR1 KDM7A CMC2 ZNF385A ZFYVE16 SMURF2 PLAAT4 NDUFB11 PLXDC2 STAU1 KMT2E RASD1 SLC44A1 DNAJB14 LYN USP48 SUPT7L CHIC2 ACTR1B HIPK2 RPRD1B LIMD2 HSPB1 VMP1 MIF4GD CMTR1 POGZ MED17 SMPD1 CALU PGGHG ATP6AP2 ACIN1 SPPL3 DNAJC7 PBX2 SND1 GSTO1 ZNF266 TMEM243 NCOA3 EPB41 AXIN1 INTS15 DNASE2 CALM1 DDHD1 PPP6C UCP2 RNF10 MAT2B APRT ATP5F1E EPC1 PIK3C3 FCER1G DNAJA2 TIMP1 JARID2 UBE2W PRPF8 RNF6 NFE2L1 EML4 AK1 RASA2 ADA2 ADCY3 LMF2 ARAP1 HNRNPLL ADCY7 PTPN22 RERE ATOSA FXYD5 CSK ETF1 SUZ12 DMAP1 SETD3 CTSA SH3GLB1 GALK2 TMEM208 DCP2 MPG RALGDS TTC19 BRWD3 ZYX TMEM87B ZMYM2 SLU7 MOGS CTSB UQCRC1 PABPC4 CLDN1 GPCPD1 POLR2B AUTS2 ATG2B XPO1 CYBB CCDC88A AHR ACTB MAP4K4 DGKA MXD4 TMEM50A TM9SF4 MAPRE2 LRATD1 EGLN2 LEPROT PSME1 RXRB MAPK14 UNC50 IFITM3 CTSC PARP10 CAPG C11orf58 GNS SH3BGRL MAPK1 SKAP2 ADD1 ATIC S100A14 SIPA1 FUCA2 DNAJC10 B2M CNOT11 EOGT TMEM184B KRT15 PAK2 AP1M1 DUSP4 CHPF2 ETFA RMDN3 RHOF MACROH2A1 ATP13A1 PPT1 TNRC6A RHBDD2 WDR75 TENT4A SNRNP70 CPEB4 UNC93B1 TBC1D22A KAT6A SENP6 SEPTIN2 PPIB RAB8B MIS18BP1 CNPY3 DDX1 ADSL LMNB1 FGD2 BSG KCTD5 ARHGAP9 RNF144B CGGBP1 R3HDM2 RAC2 CD4 TMEM131L MARCHF7 MX2 CAMKK2 ADNP RHOB RNF167 SYAP1 TAF1C NSF COP1 RESF1 TMUB1 NDEL1 MCOLN1 PRR12 TMEM140 MEF2A PDCD6 OAS3 NHERF1 CHD8 CRTAP MTMR14 ALDH3A2 NNT NCKAP1L RBM23 NDRG3 ASXL1 YIPF3 CORO1A ARHGAP45 YWHAQ BAX PHKB SERINC5 FBXW4 MYDGF RAP1A OXA1L TRAPPC8 ESYT1 CD47 RDH11 GOLPH3 GRK3 EMP3 TXNDC5 PUM2 SDCCAG8 RASGRP1 TNFSF12 TP53I13 CABIN1 PAG1 ABRACL ERI3 CARD11 LRCH4 AP1B1 RABEP1 ZNF146 USP37 PLEKHA2 SLC7A1 PDS5A IFI35 SPG21 RNF19A AGTRAP GPR108 GRAMD4 STIM2 CST7 PSMC2 CD24 APBB1IP BCL3 DKC1 WDR81 DEGS1 STK17B RBM12 IL17RA ELP2 AGPAT3 CLSTN3 PCSK7 PSMA2 TRIM56 MTR ADAT2 DOK2 CBFB SLC66A3 KLC1 PAFAH1B2 B4GALT1 PLEKHO2 XPO6 IL2RG EPS15 MYD88 CHMP7 OXNAD1 DDX56 PILRB WARS1 ITGAL CHST11 TMPO CEP120 TNFRSF10A STK38 NDUFB7 SCD IDH3G ADD3 MYO1D GNPTAB ZC3H13 METTL23 TIMP2 TCTN3 CD3E TSTD1 SUN2 PCNX1 SHC1 PCIF1 RTF2 REEP5 CBX3 TGFBI ASXL2 SPNS1 WIPI2 ARAP2 CASP4 PRKAR1A SMDT1 VAMP8 PLCB2 P2RX4 SUPT20H SGPL1 SRGN PER1 NIPA2 PIGG SHLD2 RIC8A SOAT1 DERA MSL2 TCP1 RNASEK TSN CD69 BMP2K STAT1 OSBPL8 ADAM10 ZCCHC8 GAK CLASP1 PPP4R3A PPP2R5E TRAF2 VSIR ANAPC5 ARL6IP1 ENTPD4 MEX3C HELZ RGP1 ATP5F1B THUMPD1 HYCC2 HNRNPA2B1 RSBN1 CEPT1 ZNFX1 CCDC14 ARPC4 PEBP1 TULP4 GTF2H1 PRKAR2A AKAP13 SIRAL2 PPP1R15A NECTIN4 PDE7A SPN ESRRA CREBBP COX7C PLEKHO1 BLCAP GPSM3 SP110 C2CD5 ATP8A1 LAPTM4A TMEM176B DERL1 GOT2 KANSL3 NECAP2 PIK3CA ARID3B SARAF SGK3 OGDH SLC38A2 AKAP11 CYTIP COG5 HPS5 CCDC82 RBMS1 MIA2 PRKACB SLC25A32 PARP8 XRCC5 WASHC5 ETS1 CSRNP1 SLC50A1 UBLCP1 AMD1 PIP4K2C ATP2B4 SLC30A9 TMEM123 PPP1R10 SERBP1 APOBEC3G FCHSD2 YPEL3 PPP3R1 NGLY1 NDUFA1 ARHGAP1 SUMF2 POLR2G PHF12 SLC44A2 COLGALT1 ECHDC2 MAP1LC3B BORCS5 MAP3K14 ECD KNTC1 GAA PAM PROSER1 PIK3R5 RUFY1 IFNGR1 AP3M1 ATXN7 TBC1D20 RASA3 ATP5ME SYNGR2 NDUFV2 CASP7 HSPA1A NCOA6 MICAL2 DDI2 RNF38 KDM5D TMEM14C RNF149 PRPF38A KANSL1 UGGT1 PRRC2B PPP4R3B SLC43A3 PSMB4 MTMR6 TLK1 ARHGAP18 EHMT2 RNF166 ARRB2 HMGN3 ERCC6L2 MS4A6A SIRT2 EEF1G WRNIP1 PLBD2 BCL9L GOLIM4 SFMBT2 NCOA4 NCOR2 GMFG CREG1 HLTF SCAMP2 TMX2 PPWD1 SLC2A1 PCGF5 PARP12 AKIRIN1 TSC22D3 PCF11 ITPR2 RABGGTB MED8 RMP64 SLC5A6 GANAB TAP1 RAB1A COMT DROSHA CLEC2D TMED2 YEATS2 OAS1 LRRC8C ARID5A TP53 MAP4K1 NFATC2 TMC6 EVI2A PSD4 RUNX3 AP2S1 PELI1 ANXA2 RTRAF NF2 HAPSTR1 LBH SLC43A2 BRD10 RGS10 GNB4 UXT TMEM165 SFXN3 SDCBP NDFIP1 SH3TC1 MAN2A1 FAM234A ZNF407 FBXW7 KIF1B STAT3 INTS10 USP33 MMS19 LAT CDC42SE1 RNF114 CAPNS1 EMB PNN NMRK1 STK10 FUCA1 ATF2 RNH1 BDP1 MED23 RRM1 RARS1 ZMYM4 ORMDL2 KTN1 RAB1B SSR3 NCSTN SNX29 TMED5 LSP1 TDP2 FMNL2 RNF141 RABAC1 NIPBL STIM1 SNX17 CCM2 USP14 PARL LZTS2 SDHB STXBP3 ME2 SECISBP2L IQSEC1 PSEN1 ETFB AREL1 HADHA AFF1 TIAM1 CARD19 ATP5MC3 CTBS SSR4 MLEC CD81 PRDX4 H1-10 RCC2 TNFRSF25 MOB1B KMT5A DYM KLF5 MPV17 MANBA TRAF5 YIPF5 SGSM3 SLK ARPC1A NOL8 STK4 ADAR GTPBP4 BTG1 BCAP29 DCAF11 DSP KRR1 SLAMF6 RHOA COPB2 ZMYND11 TTLL12 TASOR2 RNF5 UBE2D2 TMEM131 TBC1D15 ZNRF1 TRPV2 CEMIP2 ADAM19 PACS2 HEXB HAGH ABL1 PSMB9 PIGN USP32 MAP2K1 EMC10 AFG3L2 NUDT22 VDAC1 CHD3 IQGAP2 APOL3 ATP6V1B2 CYLD GLCCI1 MGST2 LTB CTNND1 PDIA6 AP2A2 VIM ASAH1 ARPC5 CREM EID1 FAM107B ARF1 ANP32B RELCH CD52 HELB SH3KBP1 SENP5 PELP1 WDR77 REST MBNL2 HEXIM1 FNDC3A RHCG EED COX4I1 RER1 TUBGCP2 RELL1 CD84 DNAJB12 CHSY1 MAP3K7 WWP2 ATP1A1 SNX20 CLDND1 BACH1 ENY2 GTF2B AMPD3 TM9SF2 PHLDA2 LGALS1 SEC11A PIP4P1 INO80D EIF1 SERPINB9 DNAJC3 C9orf78 SRPK2 WWC3 AQR NSUN2 NIN GPRIN3 SLC7A5 RFFL MYADM NR1D2 ZNHIT1 LYSMD2 MAGED1 KLHDC2 PSMG2 NPRL3 METAP2 SLC23A2 PIGT KLF4 LCP2 ABCF1 UBL7 TARBP1 TNPO1 CREBL2 HIGD2A SLC35H1 PTPRJ WASHC3 CSGALNACT2 YIF1A DNAJC11 RFX7 ATP6V0B SLC25A28 DGUOK DIS3 GSN KRT19 SLC38A1 SLC39A9 NR4A2 LCK ARHGEF6 LRSAM1 MAP3K8 ZNF331 CD82 ATR MDFIC ZNF589 RGCC XIAP COX7B NUP98 DNPEP KDM1A LIMK2 THOC1 ERG28 PTPN7 CD46 BCL2L2 FKBP15 LAMP2 KMT5B ZMYND8 ASCC2 HIF1A SSU72 EGLN3 NABP1 S100A4 DPYSL2 ARRDC3 NCK1 STAG2 SEC61A1 NUBP2 ORAI2 PPP1CC ABCC1 UQCR10 MED14 NUB1 SNX9 SKIL MAST3 PAK1 PFDN5 ELF1 BIRC2 UBA1 LEMD2 UBE2R2 GLA ENOSF1 FOXJ2 M6PR GYS1 CNPPD1 MLX TSLIG3B SCO2 PPP6R1 MCPH1 USP11 ANAPC2 LGALS3 SH3BP2 USP3 APOL6 NSD3 FAS RUSF1 TMX4 CCNH PIK3R1 HYOU1 TRMO DDX6 SLC15A3 PRKCB MANF MARVELD3 NDUFAF7 PAFAH1B1 MFNG CNDP2 CALCOCO2 ARL6IP5 ZNF655 SLC6A8 BCL2 GRN RIPOR2 RNF13 ABCA7 VPS13C FCGRT OAS2 APP SCAMP3 MED13L ELK4 SEL1L3 ZNF33A DUT ACAP1 LYST EPSTI1 SOX15 HMOX1 SUCO GIMAP4 CD6 NISCH LETMD1 LMBRD1 USP24 CLK1 MED13 PARP9 U2AF1L4 SLC15A4 EGR1 ITGB7 NUP210 HSPH1 WDR45 PPP6R3 SFN CDC123 RSU1 POLR2K EIF4B NSD2 KDM4A TSPAN3 RBM22 DIAPH1 ATRX MBOAT1 DENND1C LPIN1 RASA1 SNAP23 NDUFB8 GAPVD1 COL7A1 ZDHHC5 UBE2D3 IGFLR1 VASP PGAP6 BCL2L1 RETREG2 JAML CD96 COTL1 MVP FLNA ABR USP20 SEC11C ARRDC1 NEK9 DDX59 HECTD1
